Paper: PMC5674813
Gene lists read by software from the paper's tables and supplementary files (Rummagene). Names were converted to human gene symbols, whatever the organism studied; row order is not kept.

Column: 13024_2017_Article_219.nxml--Gene
Caption: from autopsied brain samples of persons with AD. As detailed in our previous studies [**3**]  Of the 40 top-ranked key drivers from the core oligodendrocyte-enriched Bayesian network (COLBN), 4 have a type of perturbation signature that we used to validate the network, either in vitro or in vivoERMNUGT8CNPENPP2FRMD4BPLEKHH1SLC44A1TRIM59PLLPPRRG1SOX2-OTCONTIG36931_RCCLDND1ANLNTTYH2MYRFFA2HCARNS1RNLSRASSF2PRR18RTKNDOCK10LPAR1MAGTFTMEM125PLP1RHBDL2NKX6–2FOLH1PSEN1MAN2A1PLA2G16CONTIG56276_RCABCA2CREB5GPR62SLC31A2LAMP2
Genes (43): ALCAM, ANK3, ATOSA, BIN1, CAT, CAV2, CDR2L, CKAP2, CPM, CREB5, DLG2, DNAH17, ELMO1, GALNT18, HIP1, KANK4, LACTB2, LGR5, LIPC, MBP, MME, MSI2, MVB12B, NECAB1, NFE2L3, NME8, PAPSS1, PCDHA1, PDE11A, PDE4B, PICALM, PIP4K2A, POC1B, RASGRP3, RRBP1, SLC9A9, SNX1, TBC1D2, TLE4, TLL2, TMED7, WHRN, ZNF652

Column: 13024_2017_Article_219.nxml--Gene_Symbol
Genes (36): ABCA2, ANLN, CARNS1, CLDND1, CNP, CREB5, DOCK10, ENPP2, ERMN, FA2H, FOLH1, FRMD4B, GPR62, LAMP2, LPAR1, MAG, MAN2A1, MYRF, PLAAT3, PLEKHH1, PLLP, PLP1, PRR18, PRRG1, PSEN1, RASSF2, RHBDL2, RNLS, RTKN, SLC31A2, SLC44A1, TF, TMEM125, TRIM59, TTYH2, UGT8
